Paper: PMC13719423
Gene lists read by software from the paper's tables and supplementary files (Rummagene). Names were converted to human gene symbols, whatever the organism studied; row order is not kept.

Column: v1.xml-Table_1-Gene; SupplementaryFile2.xlsx-S2_TCGA-READ_DE-gene; SupplementaryFile2.xlsx-S10_Survival_models-gene; SupplementaryFile2.xlsx-S11_Figure1B_meta-gene
Genes (14): CSAD, ETHE1, CDO1, CTH, MPST, SUOX, MAT2A, SQOR, CBS, TST, GOT1, SLC7A11, GOT2, AHCY

Column: SupplementaryFile2.xlsx-S7_SC_concordance-gene; SupplementaryFile2.xlsx-S8_SC_localization-gene
Genes (13): CBS, TST, GOT1, CDO1, MAT2A, ETHE1, AHCY, SUOX, CSAD, CTH, MPST, SLC7A11, GOT2
